Paper: PMC7565751
Source: Rummagene, which extracts columns of genes from supplementary tables. Genes are given as human symbols even where the study used another organism, and not in the table's order.

Column: 12882_2020_Article_2082.nxml--Gene
Caption: The 18 SNPs to be genotyped are outlined in Table **2**  List of selected Single Nucleotide PolymorphismsABCC2ABCC4ABCC10ABCB1SLC22A6SCL22A6SCL22A11APOL1
Genes (6): ABCB1 ABCC10 ABCC2 ABCC4 APOL1 SLC22A6
